Paper: PMC8714889
Gene lists read by software from the paper's tables and supplementary files (Rummagene). Names were converted to human gene symbols, whatever the organism studied; row order is not kept.

Column: DataSheet1.docx-0-Genes
Caption: Click here for additional data file
Genes (7): AQP1, COL8A1, NGFR, NTRK3, POU5F1, SOX10, SOX9
